Paper: PMC12187686 (part 1 of 4)
Source: Rummagene, which extracts columns of genes from supplementary tables. Genes are given as human symbols even where the study used another organism, and not in the table's order.

Column: Table3.xlsx-P1-Unnamed_6
Genes (2034): A2M, AACS, AAMP, ABCA4, ABCA6, ABCA7, ABCB5, ABCC11, ABCC3, ABCG4, ABHD10, ABHD12B, ABHD16B, ABL1, ACAA2, ACADL, ACAN, ACAP1, ACCSL, ACP1, ACP3, ACSL3, ACSM2B, ACTL7A, ACTL8, ACTL9, ACTR1A, ACTRT1, ACTRT3, ACVR2B, ADAM21, ADAM22, ADAM7, ADAMTS14, ADAMTS15, ADAMTS18, ADAMTS19, ADAMTS4, ADAMTS8, ADAMTS9, ADAMTSL1, ADAMTSL2, ADAMTSL4, ADCK2, ADCK5, ADCY6, ADGRA2, ADGRE1, ADGRF3, ADGRG4, ADGRG6, ADGRG7, ADGRL2, ADGRV1, ADH1C, ADNP2, ADORA2B, ADPRS, AFAP1, AFDN, AFG2A, AGBL2, AGFG2, AGL, AGMAT, AGPAT3, AGXT, AHNAK, AHNAK2, AHR, AKAP11, AKAP13, AKAP3, AKAP6, AKNA, ALDH1B1, ALDH1L1, ALDOA, ALG1, ALG11, ALG13, ALOX15, ALOX15B, ALPK2, ALPK3, ALPP, ALX4, AMBP, AMELX, AMPD1, ANGPTL6, ANK3, ANKK1, ANKLE1, ANKMY1, ANKMY2, ANKRD11, ANKRD13A, ANKRD17, ANKRD2, ANKRD23, ANKRD26, ANKRD27, ANKRD31, ANKRD40, ANKS1B, ANKS6, ANKZF1, ANO1, ANO9, AOAH, AOX1, AP5B1, APBB1, APC2, APEX1, APEX2, APLNR, APOB, APOBEC1, APPL2, AQP10, ARAP3, ARFGAP2, ARHGAP32, ARHGAP40, ARHGAP45, ARHGAP5, ARHGAP9, ARHGEF17, ARHGEF25, ARHGEF28, ARHGEF37, ARHGEF38, ARID1A, ARID2, ARL14EP, ARMCX4, ARSD, ART4, ART5, ARVCF, ASAP2, ASB10, ASB11, ASCC3, ASH2L, ASIC1, ASMTL, ASPM, ASPN, ASXL2, ATCAY, ATG2B, ATP10B, ATP1A4, ATP2B4, ATP2C2, ATP4A, ATP6V1F, ATRIP, ATRN, ATXN1L, ATXN7, AUTS2, AXIN1, AXIN2, B3GNT3, B4GALT4, BAG3, BAZ2B, BBS10, BBS4, BCAN, BCAS1, BCL9L, BCOR, BCORL1, BEND2, BICDL2, BIN1, BIRC3, BIRC6, BLTP2, BLTP3A, BMP3, BMP4, BNIP3, BOC, BOD1L1, BOP1, BPIFB1, BPTF, BRAT1, BRD10, BRD8, BRDT, BRME1, BRWD1, BSCL2, BSN, BTBD16, BTBD9, BTN2A1, BTN2A2, BTNL9, BUB1B-PAK6, C10orf53, C10orf71, C11orf16, C11orf21, C12orf60, C14orf119, C19orf44, C19orf81, C1R, C1orf174, C1orf226, C1orf56, C21orf91, C22orf31, C2CD3, C2orf78, C4BPA, C5, C5orf46, C5orf52, C7, C7orf25, C8A, C8orf58, C9orf78, CA9, CABLES2, CACNA1H, CALCOCO2, CALCRL, CALML6, CAMK2D, CAMTA1, CAND2, CAPG, CAPN15, CAPN5, CARD16, CARMIL3, CASD1, CASP1, CASP4, CASP7, CBLC, CBLIF, CBLL1, CBR3, CC2D2A, CC2D2B, CCDC122, CCDC14, CCDC149, CCDC15, CCDC169-SOHLH2, CCDC180, CCDC188, CCDC32, CCDC38, CCDC51, CCDC74A, CCL22, CCN1, CCN6, CCR9, CCSER2, CCT6B, CCZ1B, CD180, CD1C, CD248, CD27, CD4, CD6, CDAN1, CDC14A, CDC42BPA, CDC6, CDH11, CDH23, CDH3, CDH9, CDHR2, CDK2, CDK8, CDKL5, CDKN1A, CDRT15, CELA1, CELSR2, CEMIP2, CENPI, CENPT, CEP120, CEP135, CEP170B, CEP290, CEP295, CEP85L, CERS3, CERS4, CFAP119, CFAP221, CFAP251, CFAP299, CFAP36, CFAP46, CFAP47, CFAP54, CFAP61, CFAP74, CFAP77, CFHR4, CGRRF1, CHD4, CHD6, CHD7, CHD8, CHDH, CHFR, CHI3L1, CHIT1, CHML, CHN2, CHRDL1, CHRNA9, CHST10, CHST12, CHST15, CIAO1, CILK1, CILP2, CIMAP1C, CIMIP2C, CIROZ, CITED1, CKAP5, CLASP2, CLCA4, CLCN1, CLDN17, CLDN23, CLDN8, CLEC12A, CLEC12B, CLEC16A, CLEC18B, CLHC1, CLIC5, CLK4, CLPB, CLVS2, CMSS1, CMYA5, CNBD2, CNKSR2, CNNM3, CNOT1, CNTLN, CNTN3, CNTN4, CNTN5, CNTN6, COBLL1, COCH, COG2, COL11A1, COL12A1, COL18A1, COL19A1, COL24A1, COL2A1, COL4A5, COL4A6, COL5A2, COL6A3, COL6A6, COL7A1, COMMD1, COMMD3, COQ6, COX20, CPAP, CPEB4, CPED1, CPNE8, CPTP, CRAMP1, CREBZF, CRHR2, CRISPLD2, CRTC1, CRYBG1, CRYBG2, CSF3R, CSMD1, CSRNP3, CST2, CST9, CSTA, CTBP2, CTDNEP1, CTNNA1, CTNNBL1, CTPS2, CTSG, CTU1, CUL3, CUL4A, CUX2, CX3CR1, CXorf66, CYP1B1, CYSLTR2, D2HGDH, DAB2IP, DACT2, DBF4B, DBR1, DCAF13, DCAF16, DCAF6, DCAF8, DCHS1, DCLRE1A, DDC, DDN, DDX23, DDX4, DDX51, DENND2C, DENND4A, DENND4C, DEPDC4, DEPDC5, DEUP1, DGKH, DGKI, DHDH, DHTKD1, DHX34, DICER1, DIDO1, DKK1, DLK1, DLST, DMAC2, DMWD, DMXL2, DNAAF5, DNAH11, DNAH14, DNAH17, DNAH3, DNAH5, DNAH6, DNAH7, DNAH9, DNAI3, DNAJB4, DNAJC13, DNAJC6, DNHD1, DNM2, DNMT1, DNMT3A, DOCK3, DOCK4, DOCK5, DOCK9, DOP1A, DPCD, DPH1, DPP6, DPP8, DPPA3, DPRX, DRC4, DRC9, DRD5, DRP2, DSC2, DSG1, DSP, DST, DTNB, DUOX1, DVL3, DYNC1H1, DYNC2H1, DZANK1, ECD, ECH1, ECPAS, ECSIT, ECT2, EDEM1, EEFSEC, EFCAB13, EFCAB14, EFCAB5, EFCAB6, EFEMP2, EFR3A, EGF, EGFLAM, EHBP1L1, EHD1, EHF, EIF1, EIF2AK3, EIF2AK4, EIF2B4, EIF2S3B, EIF4ENIF1, EIF5AL1, ELFN1, ELL3, ELMO1, ELOA, ELP1, ELP2, EMC4, EMC7, EML1, EMSY, ENG, ENPP4, ENTPD4, ENTPD7, EPB41L3, EPCAM, EPG5, EPHA1, EPHA2, EPHA3, EPHA4, EPHB2, EPHX2, EPPK1, EPRS1, ERCC6L2, ERG, ERICH3, ERLEC1, ERMP1, ERN2, ERVFRD-1, ESR2, ESYT1, ESYT3, ETFBKMT, ETNPPL, ETV3, ETV6, EVC2, EXO1, EXPH5, EYS, F2RL3, F5, FAAH, FAAP24, FABP3, FAM114A1, FAM120AOS, FAM124A, FAM135A, FAM135B, FAM170B, FAM186A, FAM186B, FAM217A, FAM220A, FAM221B, FAM47A, FANCE, FASN, FASTKD1, FASTKD4, FAT1, FAT4, FBXL18, FBXO10, FBXO25, FBXO34, FBXO42, FBXO6, FBXO7, FBXW10, FCGBP, FDXACB1, FDXR, FEM1C, FGD3, FGD5, FGFR2, FGGY, FHIP2B, FHL3, FIBIN, FLG, FLNC, FLT1, FLYWCH1, FMN1, FMNL2, FMNL3, FNBP4, FNDC3B, FNDC9, FOXF1, FOXM1, FOXO1, FOXO3B, FOXO6, FRAS1, FREM1, FREM2, FRMD6, FRMD8, FRMPD3, FSAF1, FSCB, FSIP1, FSIP2, FSTL5, FTHL17, FXR2, FYB2, GAB3, GAL3ST1, GAL3ST3, GALC, GALNT11, GALNT9, GALNTL5, GALR2, GAPDHS, GAREM1, GARIN3, GARIN6, GATAD2A, GBF1, GBP1, GBP3, GBX2, GCA, GCC1, GCK, GCM2, GCN1, GCNT4, GDF15, GDF5, GEMIN6, GET4, GFI1B, GFRAL, GGT5, GIGYF1, GIMAP6, GJA4, GJA5, GJB2, GJE1, GK2, GLB1L, GLE1, GLIS3, GLMP, GLT1D1, GLTPD2, GLUD2, GLYATL1, GLYATL3, GLYCTK, GM2A, GML, GMPPA, GNA12, GNE, GNPAT, GOLGA4, GOLGA6A, GOLGB1, GOPC, GPC4, GPHN, GPN1, GPNMB, GPR157, GPR162, GPR27, GPR50, GPRASP1, GPRC6A, GPSM2, GPX7, GREB1, GRHL3, GRID2IP, GRIN2A, GRIP1, GRM6, GSDMA, GSDMB, GSDMC, GSG1, GSG1L, GSTA2, GTF2E1, GTF3A, GTPBP6, GUCY2D, GUF1, GYS2, H2AC12, H3C11, H6PD, HACL2, HAL, HARS1, HBS1L, HCFC1R1, HDAC10, HDDC3, HEATR1, HEATR5B, HECTD1, HECTD4, HELB, HELZ2, HEMGN, HERC1, HEXB, HGH1, HIPK1, HIPK3, HIPK4, HIVEP2, HK3, HLX, HMCN1, HNF4A, HNMT, HNRNPCL2, HOXB7, HPR, HPS1, HRG, HRNR, HS1BP3, HS6ST1, HSD17B2, HSD17B4, HSP90B1, HSPB7, HTATIP2, HTR2C, HTR3C, HTT, HUS1B, HUWE1, HYAL2, HYAL4, HYCC1, HYDIN, HYI, HYOU1, IARS2, IBSP, IBTK, ICAM5, IDO2, IER5L, IFI16, IFIH1, IFNA10, IFNA21, IFNA4, IFNE, IFT122, IFT54, IFT56, IFT57, IGF2R, IGHMBP2, IGSF9B, IKZF3, IL12B, IL17REL, IL1R1, IL1RAPL2, IL25, IL27, INPP4B, INPP5B, INPP5D, INPP5F, INSIG1, INTS7, INTU, IP6K2, IPO4, IQCE, IQCN, IQGAP1, IRF3, IRF4, IRGM, ITFG1, ITGA6, ITGB5, ITGBL1, ITIH1, ITIH2, ITLN1, ITLN2, ITPR3, ITPRID1, ITPRID2, IYD, IZUMO4, JCAD, JMJD1C, JPH3, JRK, KCNA1, KCNA7, KCNAB2, KCNC4, KCNH6, KCNIP3, KCNJ2, KCNJ8, KCNK15, KCNK6, KCNQ3, KCNS1, KCNV1, KCTD3, KDM2A, KDM6A, KDR, KIAA0513, KIAA0753, KIAA1210, KIAA1217, KIAA1549, KIAA1549L, KIAA1671, KIF16B, KIF17, KIF18A, KIF3C, KIF6, KIN, KIRREL2, KLHDC7B, KLHDC9, KLHL13, KLHL33, KMT2C, KMT2D, KNL1, KPNA4, KRAS, KRT10, KRT74, KRT76, KRT79, KRT81, KRT84, KRTAP10-1, KRTAP10-6, KRTAP10-9, LACC1, LAMA1, LAMB3, LAMC2, LARP4, LATS2, LBP, LCMT2, LCNL1, LCOR, LCP1, LEFTY1, LGALS14, LGMN, LGR6, LGSN, LHFPL6, LIG3, LIG4, LIMCH1, LINGO3, LINS1, LIPA, LMNTD1, LMO7, LMOD1, LMTK2, LONRF2, LOXL3, LOXL4, LPAR3, LRATD2, LRCH3, LRGUK, LRIG1, LRIG2, LRIT1, LRP1B, LRP2, LRP3, LRP4, LRP5, LRP6, LRP8, LRPAP1, LRRC18, LRRC23, LRRC31, LRRC37B, LRRC8D, LRRIQ1, LRRIQ4, LRRK1, LRRN2, LRRN3, LRTM3, LTB4R, LTBP1, LTK, LY75, LYG1, LZTS2, MACF1, MACROD2, MACROH2A1, MAD1L1, MAGEF1, MAGEL2, MAGI3, MAN1A2, MAN1B1, MAN2A1, MAN2B1, MAN2C1, MAP10, MAP1B, MAP3K1, MAP3K13, MAP3K19, MAP3K21, MAP3K6, MAP7D2, MARCHF2, MARCHF4, MARCHF7, MASP1, MAST2, MAST3, MAST4, MB21D2, MBD4, MBD5, MBLAC1, MC1R, MCF2L, MCUB, MDN1, ME3, MED1, MEGF10, MEGF6, MEI4, MEP1A, MESP2, METTL13, METTL17, METTL21A, METTL4, MFAP3L, MFSD6, MFSD6L, MFSD8, MGA, MGAT4C, MICAL2, MID2, MINAR1, MKI67, MLF1, MLKL, MMP16, MMP21, MMP26, MMP7, MMP9, MMS19, MOCS1, MOGAT2, MON2, MORC2, MORC3, MOV10L1, MPEG1, MPP7, MPRIP, MRGBP, MRGPRD, MRGPRX1, MRO, MROH1, MROH2A, MROH7, MROH9, MRPL12, MRPS12, MRPS24, MRPS7, MRTFB, MS4A18, MS4A8, MSANTD3-TMEFF1, MTBP, MTCL1, MTMR2, MTNR1A, MTRR, MUC12, MUC16, MUC17, MUC5B, MUS81, MUSK, MYBBP1A, MYBPC2, MYH6, MYH7B, MYLK, MYO15A, MYO16, MYO18A, MYO18B, MYO1B, MYO1C, MYO3A, MYO3B, MYO7A, MYOM1, MYOM3, MYRF, MYRIP, MYT1L, NAAA, NACAD, NADSYN1, NALF1, NAP1L2, NAV2, NBEAL2, NBN, NBPF14, NBPF15, NBPF26, NBPF8, NCAM2, NCAPD3, NCBP1, NCBP3, NCK2, NCKAP1, NCLN, NCOA2, NCR3LG1, NDST2, NDUFA10, NEB, NECAP1, NECTIN3, NEIL2, NEK11, NEK2, NELL1, NES, NEUROG3, NFATC1, NFATC4, NFE2, NFE2L1, NFKB1, NFKBID, NFRKB, NHS, NHSL1, NIBAN2, NID1, NIN, NIPBL, NIPSNAP3B, NKAIN2, NLGN4X, NLRC5, NLRP11, NLRP12, NLRP8, NMBR, NOD1, NOL10, NOL11, NOM1, NONO, NOTCH1, NOX1, NPC1, NPNT, NPR2, NRAP, NREP, NRG2, NRG3, NRXN3, NSD2, NSMAF, NSMCE1, NT5C1B-RDH14, NUDT1, NUP153, NUP210, NUP93, NUP98, NUTM1, NUTM2G, NWD1, NWD2, OARD1, OBSCN, ODC1, ODF2L, OGFR, OLFM2, OPN1LW, OPN4, OR10A2, OR10J1, OR10P1, OR10Q1, OR10Z1, OR11G2, OR11H12, OR1D2, OR1F1, OR1J2, OR2A1, OR2K2, OR2L2, OR2T35, OR2Z1, OR4A47, OR4C15, OR4C46, OR4M1, OR4Q2, OR51A2, OR51B2, OR51I1, OR51I2, OR51S1, OR52E2, OR52E4, OR56B4, OR5B17, OR5D13, OR6F1, OR6T1, OR8G5, OR8U3, ORC1, OSBPL6, OSTC, OTOG, OTOGL, OTUD1, OTUD7B, OVCH1, OVCH2, OVGP1, OXER1, OXGR1, OXTR, P2RY11, P2RY13, P4HA3, PAAF1, PACC1, PALB2, PANX1, PARG, PARP1, PARP14, PARP9, PARVB, PASD1, PASK, PATJ, PCDH10, PCDH17, PCDHA10, PCDHA9, PCDHAC1, PCDHGA10, PCDHGA2, PCDHGB2, PCDHGB4, PCDHGB5, PCDHGB6, PCGF3, PCIF1, PCK2, PCLO, PCM1, PCNT, PCNX1, PDE1C, PDE3A, PDE5A, PDHA1, PDHB, PDIK1L, PDLIM5, PDLIM7, PDPR, PDZD2, PEBP1, PELI1, PEX5L, PEX6, PGAM5, PGD, PGK1, PGM2L1, PHC1, PHEX, PHF12, PHIP, PHLDB1, PHLPP2, PHYKPL, PIAS4, PIEZO2, PIGA, PIGC, PIGL, PIGV, PIK3AP1, PIK3C2B, PIK3CA, PIK3CD, PIK3R1, PIK3R2, PIK3R6, PILRA, PILRB, PITRM1, PIWIL4, PJVK, PKD1L1, PKD1L2, PKD1L3, PKDREJ, PKHD1, PKHD1L1, PKM, PLA2G1B, PLA2G2F, PLA2G3, PLB1, PLCB1, PLCD4, PLCE1, PLCH1, PLCL1, PLD2, PLEK2, PLEKHA7, PLEKHG4, PLEKHG4B, PLEKHH2, PLEKHM3, PLK4, PLLP, PLOD2, PLPP2, PLSCR4, PLXNA2, PLXNB2, PLXNB3, PM20D1, PMF1, PMM2, PMS2, PNKP, PNLIP, PNLIPRP3, PNMA8B, PNN, POC1B, POC5, PODNL1, POF1B, POFUT4, POGLUT2, POLDIP3, POLH, POLM, POLR2A, POLR2J3, POM121C, POMT1, PON2, POTEE, POTEF, PPFIA4, PPID, PPM1M, PPOX, PPP1R12A, PPP1R15B, PPP2CB, PPP2R2B, PPP2R3A, PPP2R5C, PPP4R3B, PPT1, PRAC2, PRAMEF15, PRAMEF19, PRDM7, PREX2, PRG4, PRKACG, PRKCB, PRKCQ, PRMT2IP, PROC, PRODH2, PROSER3, PRPF40A, PRR14L, PRRC2C, PRUNE2, PSD4, PSG11, PSG2, PSG4, PSG8, PSMB1, PSMB4, PSMD5, PSMF1, PTGES, PTGR3, PTPA, PTPN13, PTPN21, PTPN22, PTPRB, PTPRE, PTPRH, PTPRJ, PTPRN, PTPRQ, PTPRT, PTPRZ1, PUM3, PXDN, PXDNL, PYGM, PZP, QRICH2, QSOX1, QSOX2, RAB20, RAB22A, RAB4B, RAD51C, RANBP3L, RAP1GAP, RAPSN, RASAL1, RASGRP4, RASL10A, RASSF4, RBM12B, RBM19, RBM3, RBM47, RBM6, RBMX, RBMXL3, RBPMS2, RBSN, RCAN1, RCC1L, RDH8, RELCH, REPS2, RET, RETREG1, RETREG2, REV1, RFC1, RFX7, RFX8, RGS11, RGS12, RGS22, RGS9BP, RGSL1, RHBG, RHOBTB2, RIF1, RIN2, RIN3, RIPK4, RLF, RMC1, RMP64, RNF10, RNF150, RNF157, RNF168, RNF17, RNF180, RNF26, RNF32, RNF43, RNF44, ROBO1, ROBO2, ROR1, RP1L1, RPL17, RPS6KA1, RPUSD1, RRAGB, RRBP1, RRH, RRP8, RSBN1L, RSKR, RSRP1, RTEL1, RTL10, RTL6, RTL9, RTN3, RTP4, RTTN, S100G, S100PBP, S1PR4, SACK1C, SACK1D, SAFB, SALL2, SAMD11, SAMM50, SART3, SASH1, SATB1, SBF1, SCAP, SCAPER, SCARF2, SCN10A, SCN11A, SCN2A, SCN4A, SCN7A, SCN8A, SCN9A, SCYL1, SCYL3, SDC2, SDR39U1, SECISBP2L, SEMA3E, SEMA3F, SEMA4C, SEMA6A, SEPTIN9, SERPINB10, SERPINB2, SERPINB3, SERPINB5, SERPINB8, SESN2, SETBP1, SETD1A, SETD2, SETX, SFI1, SGCZ, SGIP1, SGSH, SGSM1, SGSM2, SH2B1, SH2D1B, SH3GL1, SH3GLB2, SH3PXD2A, SH3RF3, SHANK3, SHC4, SHPK, SHQ1, SHROOM2, SHROOM3, SHROOM4, SI, SIDT1, SIGLEC11, SIK2, SIM1, SIPA1L1, SIPA1L2, SIPA1L3, SIRPB1, SKIC3, SLC13A1, SLC13A2, SLC15A2, SLC15A3, SLC16A11, SLC17A4, SLC18A1, SLC18A2, SLC22A14, SLC24A5, SLC25A3, SLC25A37, SLC25A5, SLC26A1, SLC27A1, SLC30A3, SLC33A1, SLC35A2, SLC35A3, SLC35D4, SLC35G6, SLC35H1, SLC38A12, SLC39A12, SLC40A1, SLC43A3, SLC45A4, SLC4A1AP, SLC4A2, SLC4A4, SLC52A2, SLC5A12, SLC6A19, SLC7A6, SLC9D1, SLFN11, SLFN12L, SLFN14, SLFN5, SLITRK2, SLITRK5, SMAP1, SMARCAD1, SMC3, SMCR8, SMG1, SMG6, SMIM33, SMTN, SNAPC1, SNIP1, SNUPN, SNW1, SNX15, SNX30, SOBP, SOD2, SOD3, SON, SORBS2, SORBS3, SORCS1, SORL1, SP100, SP110, SP7, SPACA1, SPACA9, SPANXD, SPATA13, SPATA16, SPATA31A6, SPATA31E1, SPATA31F1, SPATA31G1, SPATA6, SPATA7, SPATS2L, SPECC1L, SPEF2, SPEG, SPINK5, SPINT1, SPMAP2, SPMIP10, SPMIP4, SPMIP6, SPN, SPNS2, SPOCK3, SPON1, SPON2, SPRYD4, SPTLC2, SRCAP, SREBF1, SRRM2, SRRM5, SSC4D, SST, ST6GALNAC6, ST7, ST7L, STAB2, STARD13, STARD7, STARD9, STEAP1B, STK11IP, STK33, STON1, STPG2, STRN3, STX11, STX2, STXBP5, SUGP2, SUGT1, SULT1B1, SUN1, SUPT20HL2, SUPT5H, SUPT6H, SUSD2, SUSD5, SV2C, SVIL, SVOPL, SYBU, SYCE2, SYCP2, SYDE2, SYNE1, SYNE3, SYNGR3, SYNGR4, SYNM, SYNPO2, SYNPO2L, SYPL1, SYTL2, SYTL3, TAAR8, TACC1, TACC2, TACR2, TACR3, TAF1, TAF13, TAF2, TANGO6, TAOK2, TAPT1, TARBP2, TARS2, TAS1R1, TASOR, TASOR2, TBC1D17, TBC1D2, TBC1D25, TBCK, TBPL2, TBX1, TBX21, TCF7, TCF7L2, TCHHL1, TCN2, TCTN2, TDRD7, TEC, TECTA, TENM3, TENM4, TEP1, TESMIN, TET1, TET2, TET3, TEX11, TEX13C, TEX15, TEX9, TFIP11, TG, TGIF2LX, TGM1, THAP12, THBS1, THOC1, THOP1, THSD1, THSD7A, THTPA, THUMPD3, THY1, TIAM1, TIAM2, TIE1, TIMCC, TIMELESS, TINAG, TINF2, TIPE2, TIPIN, TJP3, TKT, TLR2, TLR6, TM4SF20, TM9SF2, TMC5, TMCC2, TMCO4, TMCO6, TMEM100, TMEM150B, TMEM161B, TMEM177, TMEM200C, TMEM209, TMEM222, TMEM236, TMEM255B, TMEM267, TMEM72, TMEM79, TMEM88, TMEM8B, TMLHE, TMPRSS7, TMTC3, TMUB2, TMX2, TNC, TNFRSF10D, TNFRSF11A, TNFRSF21, TNKS, TNN, TNRC6A, TNRC6B, TNRC6C, TNS1, TNS2, TNS4, TOB2, TOGARAM2, TOP1, TOPBP1, TP53, TP53I3, TP53RK, TPBG, TPBGL, TPP1, TPR, TPST2, TRABD2A, TRAK2, TRANK1, TRAPPC14, TRAPPC6A, TREH, TRHDE, TRIM38, TRIM56, TRIM64C, TRIM65, TRIM7, TRIOBP, TRMO, TRMU, TRO, TRPC4AP, TRPV1, TSC1, TSC22D2, TSLIG3C, TSNAXIP1, TSPAN1, TSPAN32, TSPO, TSR1, TSSK1B, TSSK2, TTC12, TTC21A, TTC22, TTC28, TTC7A, TTLL8, TTN, TUBA3E, TUBA4B, TUBGCP3, TUBGCP6, TUT1, TVP23A, TYK2, TYMP, TYRO3, TYW1, UBA3, UBE4B, UBN2, UBQLNL, UBR4, UBXN11, UGT1A4, UGT1A6, UGT1A7, UGT2B11, UGT2B28, ULK4, UNC13C, UNC80, UNG, UPB1, UPK2, URB2, USF3, USH2A, USHBP1, USP10, USP16, USP2, USP24, USP25, USP35, USP38, USP42, USP53, USPL1, VCAN, VCL, VIL1, VIPR1, VIRMA, VMA21, VNN1, VPS13B, VPS13C, VPS13D, VPS16, VPS36, VSTM4, VWA2, VWA3B, WAPL, WARS1, WASHC2A, WASHC4, WDCP, WDFY4, WDR24, WDR27, WDR3, WDR53, WDR55, WDR90, WFDC1, WNK1, WNK2, WNK4, WRAP53, WWC1, WWOX, XAGE3, XIRP1, XKR5, XKRX, XPR1, XYLB, ZAN, ZBBX, ZBED4, ZBED6, ZBED8L, ZBTB44, ZBTB46, ZC3H12B, ZC3H12D, ZCCHC14, ZDHHC11, ZFAT, ZFHX2, ZFHX4, ZFP90, ZFPL1, ZFPM1, ZFX, ZFYVE1, ZGRF1, ZKSCAN8, ZMYM3, ZMYND15, ZMYND8, ZNF106, ZNF14, ZNF140, ZNF154, ZNF17, ZNF211, ZNF217, ZNF223, ZNF224, ZNF229, ZNF23, ZNF234, ZNF235, ZNF263, ZNF281, ZNF296, ZNF3, ZNF333, ZNF334, ZNF347, ZNF350, ZNF354C, ZNF394, ZNF395, ZNF407, ZNF417, ZNF423, ZNF425, ZNF433, ZNF439, ZNF440, ZNF442, ZNF443, ZNF460, ZNF462, ZNF473, ZNF474, ZNF479, ZNF48, ZNF484, ZNF507, ZNF516, ZNF517, ZNF518A, ZNF518B, ZNF525, ZNF526, ZNF532, ZNF534, ZNF536, ZNF543, ZNF551, ZNF562, ZNF566, ZNF567, ZNF57, ZNF572, ZNF574, ZNF592, ZNF605, ZNF606, ZNF614, ZNF618, ZNF624, ZNF628, ZNF638, ZNF671, ZNF680, ZNF700, ZNF705G, ZNF711, ZNF749, ZNF750, ZNF766, ZNF79, ZNF790, ZNF804A, ZNF827, ZNF831, ZNF836, ZNF845, ZNF875, ZNF879, ZNFX1, ZNG1E, ZNHIT2, ZNRF4, ZRANB3, ZSCAN26, ZSCAN5C, ZSWIM1, ZUP1, ZWILCH, ZXDA
